Paper: PMC10969587
Gene lists read by software from the paper's tables and supplementary files (Rummagene). Names were converted to human gene symbols, whatever the organism studied; row order is not kept.

Column: cells-13-00479.nxml-Table_1-Gene_Name
Genes (31): ANP32B, ATP10B, BCL2L2, CALN1, CASS4, CRTAP, FBXW4, FER1L5, GABRG3, GRM8, H3C10, H4C11, IGIP, KIF1C, MLIP, MMP16, NEFM, NET1, NID2, NUDT16, OTOG, PGPEP1, POU2F3, RAB13, RASSF3, SACK1F, SH3PXD2A, TDRD12, TP53INP2, TRAK2, ZSWIM9

Column: cells-13-00479.nxml-Table_3-Gene_Symbol
Genes (18): ABLIM3, ACTG1, CAPN11, CARD19, CDA, DSE, KIF1C, LDLRAD4, MAP4, MYO1G, NET1, PHIP, PXDN, SLC22A5, TCEAL3, TOMM20, TRIOBP, WDR27

Column: cells-13-00479.nxml-Table_4-Validated_Targets
Genes (8): APC, AURKA, CTNNB1, FBXW7, ID1, KLF4, MDM2, TP53
